Paper: PMC8210851 (part 1 of 4)
Source: Rummagene, which extracts columns of genes from supplementary tables. Genes are given as human symbols even where the study used another organism, and not in the table's order.

Column: Data_Sheet_3.xlsx-S4-Table_S4_The_1_169_up-regulated_genes_in_the_lungs_of_silicosis_patients
Caption: avoided during sampling. The demographic and clinical characteristics of the subjects were recorded in **Supplementary Tables 1**  Click here for additional data file
Genes (1163): ABCB1, ABL2, ACAN, ACKR1, ACOT1, ACP2, ACP5, ACVR1, ADAM12, ADAM23, ADAM9, ADAMDEC1, ADAMTS1, ADAMTS12, ADAMTS16, ADAMTS2, ADAMTS5, ADCYAP1, ADGRG5, ADGRL4, ADM, ADORA3, ADPRM, AEBP1, AFAP1, AFF1, AIF1L, AK4, AKR1B1, ALDH1L2, ALDH4A1, ALKBH7, ALPK2, AMFR, ANAPC10, ANGPTL2, ANK2, ANKH, ANKRD28, ANO1, ANO3, ANTXR2, ANXA1, AOAH, AP1S2, APBA2, APH1B, APLP1, APOBEC3C, APOC1, APOE, AQP9, ARHGAP25, ARHGDIG, ARID5B, ARL14, ARL14EP, ARL15, ARL6IP1, ARL6IP5, ART4, ASAP1, ASCC3, ASIC2, ASIP, ASPN, ASRGL1, ATF3, ATG7, ATL3, ATOX1, ATP10D, ATP11C, ATP13A3, ATP1A3, ATP2B2, ATP2B4, ATP6AP2, ATP6V0D2, ATP6V0E1, ATP6V1A, ATP6V1B2, ATP6V1C1, ATP6V1G1, ATP8B4, ATRN, B2M, B4GALT1, BATF, BCAT1, BCL2, BEAN1, BGN, BHLHE22, BICD1, BLK, BLVRB, BMX, BNC2, BOC, BST1, BST2, BTBD19, BTLA, BTN3A1, BTN3A3, C11orf24, C18orf54, C1QTNF1, C1QTNF3, C1R, C1S, C1orf216, C1orf54, C3, C3AR1, C4A, C4B, C5AR2, C7, C9orf40, CACNA2D1, CADM3, CALHM5, CALHM6, CALM3, CALU, CAMK4, CAMP, CAPG, CBLB, CBLN4, CCDC167, CCDC71L, CCDC80, CCL11, CCL19, CCL3, CCL3L3, CCL4, CCL4L2, CCL5, CCL7, CCN1, CCN2, CCN4, CCPG1, CCR1, CCR5, CCR8, CCRL2, CD109, CD14, CD163, CD164, CD180, CD2, CD209, CD22, CD247, CD248, CD27, CD300LB, CD300LG, CD36, CD3D, CD3E, CD3G, CD48, CD53, CD59, CD63, CD7, CD72, CD79A, CD79B, CD84, CD8A, CD8B, CD9, CD93, CD96, CD99, CDA, CDH11, CDH5, CDKN2C, CDS2, CDX1, CDYL2, CEMIP, CENPW, CERCAM, CFH, CFHR1, CFI, CGREF1, CHCHD6, CHI3L1, CHIT1, CHRDL1, CHST11, CHST15, CHST3, CHST7, CIAO2A, CILP, CILP2, CIRSR, CLDN11, CLEC11A, CLEC14A, CLEC2B, CLEC4E, CLMP, CLNK, CMKLR1, CMKLR2, CMTM3, CNIH3, COL10A1, COL11A1, COL14A1, COL15A1, COL1A1, COL1A2, COL24A1, COL3A1, COL4A1, COL5A1, COL5A2, COL6A3, COL8A1, COMP, COPZ2, CORO1A, COX6C, CPA4, CPD, CPE, CPM, CPNE5, CPNE7, CPQ, CPVL, CPXM1, CPXM2, CPZ, CR2, CREB3L2, CRIM1, CRISPLD2, CRYBB1, CRYGN, CRYL1, CSMD2, CSRNP1, CST1, CST2, CST7, CSTB, CTHRC1, CTLA4, CTSB, CTSF, CTSG, CTSK, CTSL, CTSO, CTSS, CTSV, CTSZ, CTTNBP2NL, CXCL12, CXCL13, CXCL14, CXCR3, CXCR4, CXCR6, CYFIP1, CYP27A1, CYP2U1, CYP7B1, CYTIP, DAB1, DAB2, DAD1, DAPL1, DBI, DCLK1, DCN, DDIT4, DDR2, DENND5B, DEPP1, DEPTOR, DERL1, DERL3, DHRS9, DICER1, DIO2, DIPK1A, DIPK2A, DIRAS1, DISC1, DKK2, DLG2, DNAJC22, DOCK11, DOK5, DOP1B, DPEP1, DPT, DPYS, DRAM2, DSC2, DSE, DUSP1, DUSP2, DYRK2, DYSF, EAF1, EAF2, ECEL1, ECM1, ECM2, EDN1, EDN2, EEPD1, EFEMP1, ELFN1, ELK3, ELOVL2, EMC7, EMILIN1, EMILIN2, EMP1, EMP3, EN1, ENDOD1, ENG, EOMES, EPHA3, EPHB2, EPYC, EVI2A, EXTL1, F2R, F2RL2, F8, FABP3, FAM131B, FAM180A, FAM20C, FAM43B, FAM78B, FAP, FASLG, FAT4, FBLN2, FBN1, FBXL7, FBXO32, FCER2, FCGR2B, FCMR, FCRL5, FCRL6, FCRLA, FDCSP, FDX1, FEM1B, FGF7, FGL1, FGL2, FHL2, FILIP1L, FKBP10, FKBP1C, FKBP5, FKBP7, FLRT2, FMO1, FN1, FNDC1, FNDC4, FOLR2, FOS, FOXO1, FOXO3, FOXP3, FPR3, FRAT1, FRRS1, FRZB, FSTL1, FTL, FUCA1, FUCA2, FUNDC2, FUT4, FXYD5, FYB1, FZD1, FZD10, FZD7, GABARAPL2, GABRB2, GAL, GALNT16, GAS1, GAS7, GASK1A, GASK1B, GBA1, GBE1, GBP2, GBP5, GDNF, GEM, GFI1, GFPT2, GFRA2, GGT5, GJA1, GJA4, GJA5, GJB2, GLA, GLI2, GLIPR1, GLMP, GLT8D2, GM2A, GNB4, GNS, GOLT1B, GPC4, GPC6, GPIHBP1, GPNMB, GPR137B, GPR146, GPR150, GPR155, GPR171, GPR183, GPR34, GPRC5B, GPX1, GPX7, GPX8, GRAP2, GREB1, GREM1, GRIP2, GSDMA, GSDME, GSTO1, GZMA, GZMB, GZMH, GZMK, HABP2, HAMP, HAND2, HAPLN3, HAVCR1, HAVCR2, HCST, HECW1, HEG1, HELB, HEPH, HERPUD1, HEXA, HEXB, HFE, HHIPL1, HIF1A, HLA-A, HLA-B, HLA-C, HLA-DMB, HLA-DOB, HLA-E, HLA-F, HM13, HOXA10, HOXA9, HOXB7, HOXB8, HOXC4, HOXC8, HOXC9, HPGDS, HPS3, HS2ST1, HS3ST2, HS6ST1, HSPA13, HTR2A, HTR2B, HTR7, HTRA1, HTRA4, IFI16, IFI27L2, IFITM1, IFITM2, IFITM3, IFNG, IFNGR1, IGDCC4, IGF1, IGF2, IGFBP3, IGFBP4, IGFBP5, IGFBP7, IGFL2, IGFL3, IGFN1, IGLL5, IGSF6, IKZF1, IKZF3, IL10, IL10RA, IL11, IL17RD, IL18BP, IL24, IL2RB, IL7R, ILDR2, INPP4B, IPCEF1, IQGAP1, IQGAP2, IRAG1, ISLR, ISLR2, ISM1, ITGA11, ITGA2, ITGAV, ITGB1, ITGB2, ITGB5, ITGBL1, ITK, ITM2B, ITM2C, ITPR2, ITPRIP, JADE1, JAKMIP1, JAM3, JCHAIN, JSRP1, KCNE4, KCNG2, KCNJ2, KCNJ5, KCNS2, KCP, KCTD4, KCTD7, KIAA0930, KIF26B, KIF5C, KIF7, KIR2DL4, KLHL4, KLK5, KLK6, KLK7, KLRB1, KLRC1, KLRD1, KLRG1, KYNU, LAMA1, LAMA2, LAMP1, LAMP2, LAMP5, LAPTM4A, LAX1, LCNL1, LDHA, LEF1, LEP, LEPROTL1, LGALS1, LGI2, LGMN, LHFPL2, LILRA2, LILRA4, LILRA5, LILRB4, LILRB5, LIPA, LMNA, LOX, LOXL1, LPAR4, LPAR5, LRP12, LRRC15, LRRC4C, LRRC70, LSM11, LTBP2, LUM, LY86, LY9, LY96, LYPD1, LYZ, MAEL, MAF, MAFB, MAGEH1, MAN1A1, MAP1LC3B, MARCKS, MATK, MATN2, MCTP1, MCUB, MEDAG, MEI1, MEIS3, MEOX1, MERTK, METRNL, MFAP2, MFAP5, MFSD1, MGAT1, MGP, MIMS1, MITF, MMP11, MMP14, MMP16, MMP19, MMP2, MMP7, MMRN1, MMRN2, MOXD1, MPEG1, MPP1, MPPED2, MPZL1, MRPL15, MRTFB, MS4A1, MS4A4A, MS4A6A, MS4A6E, MSC, MTDH, MXRA5, MXRA8, MYADM, MYCT1, MYH1, MYH13, MYH2, MYO16, MYO1E, MYO5A, MYO7A, MZB1, NALCN, NALF1, NAV1, NAV3, NCOA3, NCOA4, NDRG1, NDUFA1, NDUFB9, NENF, NETO1, NFAM1, NFE2L3, NGFR, NHSL2, NKG7, NLGN4X, NLN, NNMT, NOTCH2, NOTCH3, NOX4, NPL, NPW, NRK, NTRK2, NUDT11, NUGGC, OAF, OGFRL1, OLFML1, OLFML2B, OMD, OR51E1, OSBPL8, OSMR, OSR1, OSR2, OSTC, OSTM1, OTOA, P2RX5, P3H3, P4HA3, PAMR1, PANX1, PAPLN, PAQR8, PARVB, PCBP3, PCDHB11, PCDHB12, PCDHB3, PCDHB4, PCDHB7, PCDHGA10, PCDHGA11, PCDHGA6, PCDHGA7, PCOLCE, PCP4, PCSK5, PDCD1LG2, PDE10A, PDE12, PDE1A, PDE3A, PDE3B, PDGFC, PDGFD, PDGFRA, PDGFRL, PDIA3, PDK1, PDLIM5, PDPN, PGA3, PGA5, PGAM1, PGM2, PGRMC2, PHLDA1, PHYHIP, PIGK, PIK3IP1, PITX2, PLA2G7, PLB1, PLBD2, PLCL2, PLD3, PLEK, PLEKHF1, PLEKHO1, PLPP1, PLPP4, PLPP6, PLTP, PLVAP, PLXDC2, PLXNA4, PLXNC1, PMFBP1, PNOC, PODN, PODNL1, PODXL, POSTN, PPIB, PPP1R3G, PPP2R2B, PPT1, PPT2, PRCP, PRDM1, PRDX4, PREX1, PRF1, PRKACB, PRNP, PROCR, PRR9, PRRX1, PRRX2, PRSS2, PRSS23, PSAP, PSMA7, PSMB2, PTCHD4, PTGDR, PTGDS, PTGER2, PTGFRN, PTGIS, PTGS1, PTGS2, PTPRG, PTPRH, PTPRJ, PTX3, PXDC1, PYHIN1, QPCT, RAB20, RAB33A, RAB3C, RAB3IL1, RAB5C, RAB8B, RAMAC, RAMP1, RAP2B, RARRES1, RASGEF1B, RASGRF2, RASGRP1, RASGRP3, RASL11B, RCSD1, REEP5, RELN, RESF1, RET, RFLNA, RFX8, RGS1, RGS2, RGS20, RGS4, RHEX, RHOH, RHOQ, RNASE6, RNASET2, RNF13, RNF130, RNF157, RNF181, ROBO1, ROR2, RPL18A, RPL22L1, RPL23A, RPL27A, RPL39L, RPL41, RPN1, RPS15A, RPS18, RPS21, RPS27L, RRAGC, RUNX2, S100A9, SAMD3, SAMD8, SARDH, SCARB1, SCG2, SCG5, SCML4, SCN3A, SDC2, SDC3, SDCBP, SDS, SEC23A, SEL1L, SELE, SELENOT, SELL, SELP, SEMA3A, SEMA3G, SERINC1, SERPINE1, SERPINE2, SERPING1, SERPINH1, SESN1, SFRP2, SFRP4, SFT2D2, SGK1, SGPP1, SH3BP4, SH3PXD2B, SH3RF3, SHISAL1, SHOX2, SIGLEC15, SIRPG, SIT1, SKAP1, SLA, SLA2, SLAMF1, SLAMF6, SLAMF7, SLAMF8, SLC12A5, SLC12A8, SLC14A2, SLC16A1, SLC16A2, SLC16A6, SLC16A7, SLC17A5, SLC18B1, SLC1A3, SLC20A1, SLC22A11, SLC24A2, SLC28A3, SLC2A3, SLC2A5, SLC30A1, SLC35D1, SLC35E4, SLC35F6, SLC35G2, SLC36A1, SLC37A2, SLC38A2, SLC39A11, SLC39A14, SLC41A2, SLC44A1, SLC45A1, SLC46A3, SLC4A7, SLC5A3, SLC66A3, SLC6A7, SLC8A1, SLC9A7, SLC9A9, SLC9B2, SLCO5A1, SLITRK4, SLN, SMAP2, SMIM3, SMOC2, SNCB, SNX18, SNX8, SNX9, SOAT1, SOCS5, SOX17, SP140, SPACA3, SPARC, SPATS1, SPCS2, SPON1, SPON2, SPP1, SPRY3, SPSB1, SPTBN4, SPTLC2, SRD5A3, SRGAP2C, SRGN, SRPX, SRRM3, SRSF12, SSC5D, SSPN, SSR1, SSR4, SSTR1, SSTR2, ST18, ST6GAL1, STAT4, STEAP1, STEAP1B, STEAP2, STMN2, STMN3, STOM, STT3A, STXBP5, SUGCT, SULF1, SULF2, SULT1C2, SVEP1, SYN1, SYNDIG1, SYNE3, SYNGR1, SYNGR3, SYPL1, SYT11, SYT12, TACR1, TAFA3, TAFA5, TAGAP, TAP1, TAP2, TBC1D1, TBX15, TBX21, TBXAS1, TCF23, TCIM, TCL1A, TCN2, TDRD3, TDRD6, TEK, TENM3, TET1, TEX2, TGFBR1, TGFBR2, THBS2, THEMIS, THOC3, THY1, TIAM1, TIE1, TIGIT, TIMD4, TIMP1, TIMP2, TLDC2, TLL1, TM2D2, TM4SF1, TM4SF19, TM6SF2, TM9SF2, TMCC3, TMED10, TMED7, TMEM109, TMEM117, TMEM119, TMEM130, TMEM132A, TMEM132D, TMEM132E, TMEM140, TMEM14C, TMEM158, TMEM176A, TMEM176B, TMEM178B, TMEM200A, TMEM255A, TMEM33, TMEM37, TMEM38B, TMEM70, TMEM71, TMIGD3, TMLHE, TMX1, TNFRSF10A, TNFRSF11B, TNFRSF13C, TNFRSF1A, TNFRSF1B, TNFRSF8, TNFSF11, TNFSF18, TNFSF8, TP53INP1, TPP1, TRAF3IP3, TRAF5, TRAM2, TREM2, TRIL, TRIM63, TRPA1, TRPS1, TSC22D3, TSHZ2, TSKU, TSPAN5, TSPAN7, TSPAN9, TTYH2, TTYH3, TUBB2B, TWIST1, TXN, TYRO3, TYROBP, UBASH3A, UBC, UBE2QL1, UCHL1, UCHL3, UCK2, UNC5A, VASN, VAT1, VAX2, VCAM1, VCAN, VCPIP1, VIM, VMP1, VNN1, VOPP1, VPREB3, VWF, WASF1, WBP1L, WDR7, WEE1, WIPF1, WT1, XCL1, XCL2, XCR1, XPNPEP2, YPEL4, ZCCHC18, ZFHX4, ZFP36, ZFP36L1, ZFP36L2, ZFPM2, ZFYVE28, ZMAT3, ZNF208, ZNF256, ZNF267, ZNF385A, ZNF423, ZNF71, ZNF831, ZNF880, ZZZ3

Column: Data_Sheet_3.xlsx-S4-Unnamed_1
Caption: avoided during sampling. The demographic and clinical characteristics of the subjects were recorded in **Supplementary Tables 1**  Click here for additional data file
Genes (1164): ABCB1, ABL2, ACAN, ACKR1, ACOT1, ACP2, ACP5, ACVR1, ADAM12, ADAM23, ADAM9, ADAMDEC1, ADAMTS1, ADAMTS12, ADAMTS16, ADAMTS2, ADAMTS5, ADCYAP1, ADGRG5, ADGRL4, ADM, ADORA3, ADPRM, AEBP1, AFAP1, AFF1, AIF1L, AK4, AKR1B1, ALDH1L2, ALDH4A1, ALKBH7, ALPK2, AMFR, ANAPC10, ANGPTL2, ANK2, ANKH, ANKRD28, ANO1, ANO3, ANTXR2, ANXA1, AOAH, AP1S2, APBA2, APH1B, APLP1, APOBEC3C, APOC1, APOE, AQP9, ARHGAP25, ARHGDIG, ARID5B, ARL14, ARL14EP, ARL15, ARL6IP1, ARL6IP5, ART4, ASAP1, ASCC3, ASIC2, ASIP, ASPN, ASRGL1, ATF3, ATG7, ATL3, ATOX1, ATP10D, ATP11C, ATP13A3, ATP1A3, ATP2B2, ATP2B4, ATP6AP2, ATP6V0D2, ATP6V0E1, ATP6V1A, ATP6V1B2, ATP6V1C1, ATP6V1G1, ATP8B4, ATRN, B2M, B4GALT1, BATF, BCAT1, BCL2, BEAN1, BGN, BHLHE22, BICD1, BLK, BLVRB, BMX, BNC2, BOC, BST1, BST2, BTBD19, BTLA, BTN3A1, BTN3A3, C11orf24, C18orf54, C1QTNF1, C1QTNF3, C1R, C1S, C1orf216, C1orf54, C3, C3AR1, C4A, C4B, C5AR2, C7, C9orf40, CACNA2D1, CADM3, CALHM5, CALHM6, CALM3, CALU, CAMK4, CAMP, CAPG, CBLB, CBLN4, CCDC167, CCDC71L, CCDC80, CCL11, CCL19, CCL3, CCL3L3, CCL4, CCL4L2, CCL5, CCL7, CCN1, CCN2, CCN4, CCPG1, CCR1, CCR5, CCR8, CCRL2, CD109, CD14, CD163, CD164, CD180, CD2, CD209, CD22, CD247, CD248, CD27, CD300LB, CD300LG, CD36, CD3D, CD3E, CD3G, CD48, CD53, CD59, CD63, CD7, CD72, CD79A, CD79B, CD84, CD8A, CD8B, CD9, CD93, CD96, CD99, CDA, CDH11, CDH5, CDKN2C, CDS2, CDX1, CDYL2, CEMIP, CENPW, CERCAM, CFH, CFHR1, CFI, CGREF1, CHCHD6, CHI3L1, CHIT1, CHRDL1, CHST11, CHST15, CHST3, CHST7, CIAO2A, CILP, CILP2, CIRSR, CLDN11, CLEC11A, CLEC14A, CLEC2B, CLEC4E, CLMP, CLNK, CMKLR1, CMKLR2, CMTM3, CNIH3, COL10A1, COL11A1, COL14A1, COL15A1, COL1A1, COL1A2, COL24A1, COL3A1, COL4A1, COL5A1, COL5A2, COL6A3, COL8A1, COMP, COPZ2, CORO1A, COX6C, CPA4, CPD, CPE, CPM, CPNE5, CPNE7, CPQ, CPVL, CPXM1, CPXM2, CPZ, CR2, CREB3L2, CRIM1, CRISPLD2, CRYBB1, CRYGN, CRYL1, CSMD2, CSRNP1, CST1, CST2, CST7, CSTB, CTHRC1, CTLA4, CTSB, CTSF, CTSG, CTSK, CTSL, CTSO, CTSS, CTSV, CTSZ, CTTNBP2NL, CXCL12, CXCL13, CXCL14, CXCR3, CXCR4, CXCR6, CYFIP1, CYP27A1, CYP2U1, CYP7B1, CYTIP, DAB1, DAB2, DAD1, DAPL1, DBI, DCLK1, DCN, DDIT4, DDR2, DENND5B, DEPP1, DEPTOR, DERL1, DERL3, DHRS9, DICER1, DIO2, DIPK1A, DIPK2A, DIRAS1, DISC1, DKK2, DLG2, DNAJC22, DOCK11, DOK5, DOP1B, DPEP1, DPT, DPYS, DRAM2, DSC2, DSE, DUSP1, DUSP2, DYRK2, DYSF, EAF1, EAF2, ECEL1, ECM1, ECM2, EDN1, EDN2, EEPD1, EFEMP1, ELFN1, ELK3, ELOVL2, EMC7, EMILIN1, EMILIN2, EMP1, EMP3, EN1, ENDOD1, ENG, EOMES, EPHA3, EPHB2, EPYC, EVI2A, EXTL1, F2R, F2RL2, F8, FABP3, FAM131B, FAM180A, FAM20C, FAM43B, FAM78B, FAP, FASLG, FAT4, FBLN2, FBN1, FBXL7, FBXO32, FCER2, FCGR2B, FCMR, FCRL5, FCRL6, FCRLA, FDCSP, FDX1, FEM1B, FGF7, FGL1, FGL2, FHL2, FILIP1L, FKBP10, FKBP1C, FKBP5, FKBP7, FLRT2, FMO1, FN1, FNDC1, FNDC4, FOLR2, FOS, FOXO1, FOXO3, FOXP3, FPR3, FRAT1, FRRS1, FRZB, FSTL1, FTL, FUCA1, FUCA2, FUNDC2, FUT4, FXYD5, FYB1, FZD1, FZD10, FZD7, GABARAPL2, GABRB2, GAL, GALNT16, GAS1, GAS7, GASK1A, GASK1B, GBA1, GBE1, GBP2, GBP5, GDNF, GEM, GFI1, GFPT2, GFRA2, GGT5, GJA1, GJA4, GJA5, GJB2, GLA, GLI2, GLIPR1, GLMP, GLT8D2, GM2A, GNB4, GNS, GOLT1B, GPC4, GPC6, GPIHBP1, GPNMB, GPR137B, GPR146, GPR150, GPR155, GPR171, GPR183, GPR34, GPRC5B, GPX1, GPX7, GPX8, GRAP2, GREB1, GREM1, GRIP2, GSDMA, GSDME, GSTO1, GZMA, GZMB, GZMH, GZMK, HABP2, HAMP, HAND2, HAPLN3, HAVCR1, HAVCR2, HCST, HECW1, HEG1, HELB, HEPH, HERPUD1, HEXA, HEXB, HFE, HHIPL1, HIF1A, HLA-A, HLA-B, HLA-C, HLA-DMB, HLA-DOB, HLA-E, HLA-F, HM13, HOXA10, HOXA9, HOXB7, HOXB8, HOXC4, HOXC8, HOXC9, HPGDS, HPS3, HS2ST1, HS3ST2, HS6ST1, HSPA13, HTR2A, HTR2B, HTR7, HTRA1, HTRA4, ID1, IFI16, IFI27L2, IFITM1, IFITM2, IFITM3, IFNG, IFNGR1, IGDCC4, IGF1, IGF2, IGFBP3, IGFBP4, IGFBP5, IGFBP7, IGFL2, IGFL3, IGFN1, IGLL5, IGSF6, IKZF1, IKZF3, IL10, IL10RA, IL11, IL17RD, IL18BP, IL24, IL2RB, IL7R, ILDR2, INPP4B, IPCEF1, IQGAP1, IQGAP2, IRAG1, ISLR, ISLR2, ISM1, ITGA11, ITGA2, ITGAV, ITGB1, ITGB2, ITGB5, ITGBL1, ITK, ITM2B, ITM2C, ITPR2, ITPRIP, JADE1, JAKMIP1, JAM3, JCHAIN, JSRP1, KCNE4, KCNG2, KCNJ2, KCNJ5, KCNS2, KCP, KCTD4, KCTD7, KIAA0930, KIF26B, KIF5C, KIF7, KIR2DL4, KLHL4, KLK5, KLK6, KLK7, KLRB1, KLRC1, KLRD1, KLRG1, KYNU, LAMA1, LAMA2, LAMP1, LAMP2, LAMP5, LAPTM4A, LAX1, LCNL1, LDHA, LEF1, LEP, LEPROTL1, LGALS1, LGI2, LGMN, LHFPL2, LILRA2, LILRA4, LILRA5, LILRB4, LILRB5, LIPA, LMNA, LOX, LOXL1, LPAR4, LPAR5, LRP12, LRRC15, LRRC4C, LRRC70, LSM11, LTBP2, LUM, LY86, LY9, LY96, LYPD1, LYZ, MAEL, MAF, MAFB, MAGEH1, MAN1A1, MAP1LC3B, MARCKS, MATK, MATN2, MCTP1, MCUB, MEDAG, MEI1, MEIS3, MEOX1, MERTK, METRNL, MFAP2, MFAP5, MFSD1, MGAT1, MGP, MIMS1, MITF, MMP11, MMP14, MMP16, MMP19, MMP2, MMP7, MMRN1, MMRN2, MOXD1, MPEG1, MPP1, MPPED2, MPZL1, MRPL15, MRTFB, MS4A1, MS4A4A, MS4A6A, MS4A6E, MSC, MTDH, MXRA5, MXRA8, MYADM, MYCT1, MYH1, MYH13, MYH2, MYO16, MYO1E, MYO5A, MYO7A, MZB1, NALCN, NALF1, NAV1, NAV3, NCOA3, NCOA4, NDRG1, NDUFA1, NDUFB9, NENF, NETO1, NFAM1, NFE2L3, NGFR, NHSL2, NKG7, NLGN4X, NLN, NNMT, NOTCH2, NOTCH3, NOX4, NPL, NPW, NRK, NTRK2, NUDT11, NUGGC, OAF, OGFRL1, OLFML1, OLFML2B, OMD, OR51E1, OSBPL8, OSMR, OSR1, OSR2, OSTC, OSTM1, OTOA, P2RX5, P3H3, P4HA3, PAMR1, PANX1, PAPLN, PAQR8, PARVB, PCBP3, PCDHB11, PCDHB12, PCDHB3, PCDHB4, PCDHB7, PCDHGA10, PCDHGA11, PCDHGA6, PCDHGA7, PCOLCE, PCP4, PCSK5, PDCD1LG2, PDE10A, PDE12, PDE1A, PDE3A, PDE3B, PDGFC, PDGFD, PDGFRA, PDGFRL, PDIA3, PDK1, PDLIM5, PDPN, PGA3, PGA5, PGAM1, PGM2, PGRMC2, PHLDA1, PHYHIP, PIGK, PIK3IP1, PITX2, PLA2G7, PLB1, PLBD2, PLCL2, PLD3, PLEK, PLEKHF1, PLEKHO1, PLPP1, PLPP4, PLPP6, PLTP, PLVAP, PLXDC2, PLXNA4, PLXNC1, PMFBP1, PNOC, PODN, PODNL1, PODXL, POSTN, PPIB, PPP1R3G, PPP2R2B, PPT1, PPT2, PRCP, PRDM1, PRDX4, PREX1, PRF1, PRKACB, PRNP, PROCR, PRR9, PRRX1, PRRX2, PRSS2, PRSS23, PSAP, PSMA7, PSMB2, PTCHD4, PTGDR, PTGDS, PTGER2, PTGFRN, PTGIS, PTGS1, PTGS2, PTPRG, PTPRH, PTPRJ, PTX3, PXDC1, PYHIN1, QPCT, RAB20, RAB33A, RAB3C, RAB3IL1, RAB5C, RAB8B, RAMAC, RAMP1, RAP2B, RARRES1, RASGEF1B, RASGRF2, RASGRP1, RASGRP3, RASL11B, RCSD1, REEP5, RELN, RESF1, RET, RFX8, RGS1, RGS2, RGS20, RGS4, RHEX, RHOH, RHOQ, RNASE6, RNASET2, RNF13, RNF130, RNF157, RNF181, ROBO1, ROR2, RPL18A, RPL22L1, RPL23A, RPL27A, RPL39L, RPL41, RPN1, RPS15A, RPS18, RPS21, RPS27L, RRAGC, RUNX2, S100A9, SAMD3, SAMD8, SARDH, SCARB1, SCG2, SCG5, SCML4, SCN3A, SDC2, SDC3, SDCBP, SDS, SEC23A, SEL1L, SELE, SELENOF, SELENOT, SELL, SELP, SEMA3A, SEMA3G, SERINC1, SERPINE1, SERPINE2, SERPING1, SERPINH1, SESN1, SFRP2, SFRP4, SFT2D2, SGK1, SGPP1, SH3BP4, SH3PXD2B, SH3RF3, SHISAL1, SHOX2, SIGLEC15, SIRPG, SIT1, SKAP1, SLA, SLA2, SLAMF1, SLAMF6, SLAMF7, SLAMF8, SLC12A5, SLC12A8, SLC14A2, SLC16A1, SLC16A2, SLC16A6, SLC16A7, SLC17A5, SLC18B1, SLC1A3, SLC20A1, SLC22A11, SLC24A2, SLC28A3, SLC2A3, SLC2A5, SLC30A1, SLC35D1, SLC35E4, SLC35F6, SLC35G2, SLC36A1, SLC37A2, SLC38A2, SLC39A11, SLC39A14, SLC41A2, SLC44A1, SLC45A1, SLC46A3, SLC4A7, SLC5A3, SLC66A3, SLC6A7, SLC8A1, SLC9A7, SLC9A9, SLC9B2, SLCO5A1, SLITRK4, SLN, SMAP2, SMIM3, SMOC2, SNCB, SNX18, SNX8, SNX9, SOAT1, SOCS5, SOX17, SP140, SPACA3, SPARC, SPCS2, SPON1, SPON2, SPP1, SPRY3, SPSB1, SPTBN4, SPTLC2, SRD5A3, SRGAP2C, SRGN, SRPX, SRRM3, SRSF12, SSC5D, SSPN, SSR1, SSR4, SSTR1, SSTR2, ST18, ST6GAL1, STAT4, STEAP1, STEAP1B, STEAP2, STMN2, STMN3, STOM, STT3A, STXBP5, SUGCT, SULF1, SULF2, SULT1C2, SVEP1, SYN1, SYNDIG1, SYNE3, SYNGR1, SYNGR3, SYPL1, SYT11, SYT12, TACR1, TAFA3, TAFA5, TAGAP, TAP1, TAP2, TBC1D1, TBX15, TBX21, TBXAS1, TCF23, TCIM, TCL1A, TCN2, TDRD3, TDRD6, TEK, TENM3, TET1, TEX2, TGFBR1, TGFBR2, THBS2, THEMIS, THOC3, THY1, TIAM1, TIE1, TIGIT, TIMD4, TIMP1, TIMP2, TLDC2, TLL1, TM2D2, TM4SF1, TM4SF19, TM6SF2, TM9SF2, TMCC3, TMED10, TMED7, TMEM109, TMEM117, TMEM119, TMEM130, TMEM132A, TMEM132D, TMEM132E, TMEM140, TMEM14C, TMEM158, TMEM176A, TMEM176B, TMEM178B, TMEM200A, TMEM255A, TMEM33, TMEM37, TMEM38B, TMEM70, TMEM71, TMIGD3, TMLHE, TMX1, TNFRSF10A, TNFRSF11B, TNFRSF13C, TNFRSF1A, TNFRSF1B, TNFRSF8, TNFSF11, TNFSF18, TNFSF8, TP53INP1, TPP1, TRAF3IP3, TRAF5, TRAM2, TRAPPC2B, TREM2, TRIL, TRIM63, TRPA1, TRPS1, TSC22D3, TSHZ2, TSKU, TSPAN5, TSPAN7, TSPAN9, TTYH2, TTYH3, TUBB2B, TWIST1, TXN, TYRO3, TYROBP, UBASH3A, UBC, UBE2QL1, UCHL1, UCHL3, UCK2, UNC5A, VASN, VAT1, VAX2, VCAM1, VCAN, VCPIP1, VIM, VMP1, VNN1, VOPP1, VPREB3, VWF, WASF1, WBP1L, WDR7, WEE1, WIPF1, WT1, XCL1, XCL2, XCR1, XPNPEP2, YPEL4, ZCCHC18, ZFHX4, ZFP36, ZFP36L1, ZFP36L2, ZFPM2, ZFYVE28, ZMAT3, ZNF208, ZNF256, ZNF267, ZNF385A, ZNF423, ZNF71, ZNF831, ZNF880, ZZZ3

Column: Data_Sheet_3.xlsx-S5-Table_S5_The_1_436_down-regulated_genes_in_the_lungs_of_silicosis_patients
Caption: avoided during sampling. The demographic and clinical characteristics of the subjects were recorded in **Supplementary Tables 1**  Click here for additional data file
Genes (1395): A1BG, AADACL2, AADAT, AARSD1, ABAT, ABCA12, ABCA13, ABCA5, ABCA7, ABCC6, ABCG1, ABCG5, ABHD11, ACAP3, ACBD7, ACCSL, ACOXL, ACSBG1, ACSS2, ACTA1, ACTMAP, ACVR1C, ADAMTSL4, ADCYAP1R1, ADGB, ADGRA1, ADGRE3, ADGRF1, ADH7, ADPRS, AGBL2, AGR2, AGRP, AGXT, AHRR, AIFM3, AK1, AK7, AK9, AKAP14, AKAP3, AKAP5, AKR1C2, AKR1C4, ALB, ALDH3B1, ALDH3B2, ALLC, ALOX5, ALPI, ALX1, AMBP, AMIGO2, AMT, AMY1B, ANK3, ANKDD1B, ANKFN1, ANKK1, ANKMY1, ANKRD13D, ANKRD18A, ANKRD18B, ANKRD23, ANKRD45, ANKRD65, ANKRD66, ANKS3, ANKS4B, ANKUB1, ANO9, AOC2, AP3B2, APOBEC2, APOBEC4, AQP3, AQP5, AQP7, ARHGAP33, ARHGAP39, ARHGAP40, ARHGEF16, ARHGEF19, ARHGEF2, ARHGEF28, ARHGEF33, ARHGEF38, ARMC2, ARMC3, ARMH1, ARX, ASB14, ASB5, ASCL1, ASCL5, ASIC3, ASPG, ATAD3C, ATG9B, ATP12A, ATP2A1, ATP2C2, ATP6V0A4, AUNIP, AWAT2, AXDND1, AZU1, B3GALT5, B3GNT5, B3GNT6, B4GALNT3, B9D1, BAIAP3, BBOF1, BBS1, BBS5, BCAS1, BCAT2, BCKDHA, BCL2L14, BDH1, BEND3, BEST2, BEST4, BICDL2, BIK, BNIPL, BPHL, BPIFB1, BRSK2, BTG4, C11orf16, C16orf90, C18orf32, C19orf44, C19orf73, C1QTNF8, C1orf141, C1orf87, C20orf96, C21orf58, C22orf15, C22orf23, C2orf15, C2orf81, C4BPB, C5orf63, C6orf118, C6orf132, C7orf57, C8B, C8orf34, C9orf153, CA14, CA8, CABCOCO1, CACFD1, CACNA1B, CACNA1F, CACNB1, CACNB4, CACNG6, CADM2, CALB1, CALML6, CAMSAP3, CAPN12, CAPN13, CAPN8, CAPN9, CAPNS2, CAPS, CAPS2, CAPSL, CARD9, CARMIL3, CASP5, CATIP, CATSPERD, CATSPERG, CBLC, CC2D2A, CCDC125, CCDC13, CCDC138, CCDC144A, CCDC146, CCDC148, CCDC157, CCDC160, CCDC17, CCDC170, CCDC175, CCDC180, CCDC181, CCDC187, CCDC188, CCDC190, CCDC191, CCDC24, CCDC30, CCDC33, CCDC39, CCDC40, CCDC57, CCDC60, CCDC74A, CCDC74B, CCDC78, CCDC81, CCDC89, CCER2, CCK, CCL24, CCNI2, CCNO, CCNP, CCP110, CCR10, CD101, CD164L2, CD5L, CDAN1, CDC20B, CDC25B, CDCA7L, CDH17, CDH26, CDHR3, CDHR4, CDK20, CDS1, CEACAM19, CEACAM5, CEACAM8, CEL, CELF3, CELSR1, CEP126, CEP162, CERS4, CES3, CES4A, CETN2, CFAP100, CFAP107, CFAP141, CFAP144, CFAP157, CFAP161, CFAP184, CFAP206, CFAP20DC, CFAP221, CFAP251, CFAP263, CFAP276, CFAP299, CFAP300, CFAP43, CFAP44, CFAP45, CFAP46, CFAP47, CFAP52, CFAP53, CFAP54, CFAP57, CFAP58, CFAP61, CFAP65, CFAP70, CFAP73, CFAP74, CFAP77, CFAP90, CFAP91, CFAP92, CFAP95, CFAP96, CGB2, CGB5, CGB7, CHCT1, CHD5, CHDH, CHP2, CHRM3, CHRNA4, CHRNB1, CHST6, CHST9, CIBAR2, CIMAP1B, CIMAP3, CIMIP1, CIMIP2B, CIMIP2C, CIMIP5, CIMIP6, CITED4, CLBA1, CLCA2, CLCNKA, CLDN16, CLDN3, CLDN8, CLDN9, CLEC18A, CLEC19A, CLGN, CLHC1, CLXN, CNGA3, CNGA4, CNIH2, CNKSR1, CNTN5, COG7, COG8, COL23A1, COL28A1, COL2A1, COL7A1, COQ10A, CORO2A, COX6B2, CPLX2, CRACR2B, CRB1, CRISP2, CRISP3, CROCC, CROCC2, CRYBB2, CRYM, CSKMT, CSMD1, CSPP1, CSTPP1, CT45A3, CT45A6, CT45A7, CTRB1, CTTNBP2, CTXN1, CWH43, CXXC4, CYB5R2, CYP1A2, CYP2A13, CYP2A7, CYP2B6, CYP2C8, CYP2F1, CYP2J2, CYP2S1, CYP2W1, CYP4F11, CYP4F12, CYP4F2, CYSRT1, DCAF4L1, DCDC1, DCDC2B, DCST1, DCST2, DDN, DEFB125, DEGS2, DENND6B, DEUP1, DGAT2, DIO1, DLEC1, DLK2, DLX3, DLX4, DMC1, DMKN, DMPK, DMRT2, DMRTA1, DMRTA2, DNAAF1, DNAAF11, DNAAF3, DNAAF4, DNAAF6, DNAAF8, DNAH1, DNAH10, DNAH11, DNAH12, DNAH14, DNAH2, DNAH3, DNAH5, DNAH6, DNAH7, DNAH9, DNAI1, DNAI2, DNAI3, DNAI4, DNAI7, DNAJA4, DNAJB13, DNAL1, DNALI1, DNER, DOC2A, DOK7, DPF1, DPP6, DPPA3, DQX1, DRC1, DRC10, DRC11, DRC12, DRC2, DRC3, DRC4, DRC5, DRC7, DRC8, DRC9, DRD1, DSCAM, DTHD1, DTX4, DUOX2, DUSP18, DUSP26, DUSP9, DYDC1, DYDC2, DYNC2H1, DYNC2I2, DYNLRB2, DYNLT4, DYNLT5, DZANK1, DZIP1L, DZIP3, E2F1, E2F7, E2F8, ECT2L, EFCAB10, EFCAB12, EFCAB6, EFHB, EFHC1, EFHC2, EGFL7, EHF, ELAPOR1, ELAVL4, ELF5, ELFN2, ELL3, ELMO3, ELOVL3, EMC6, ENKD1, ENKUR, ENO4, ENTPD8, EPB41L4B, EPHX2, EPN3, EPO, EPOR, EPPIN, EPS8L2, ERAS, ERBB4, ERICH2, ERICH3, ERICH5, ERLN, ERN2, ESPN, ESRP1, ESRRG, ETV4, EVPLL, EYA1, EZHIP, F2, FA2H, FAAH, FABP12, FAM161A, FAM181A, FAM184A, FAM216B, FAM221B, FAM227A, FAM47E, FAM81B, FANCE, FANK1, FAXC, FBF1, FBP2, FBXL18, FBXL8, FBXO15, FBXO24, FBXO27, FBXO43, FBXW10, FBXW10B, FCER1A, FER1L5, FER1L6, FFAR4, FGB, FGF10, FGF17, FGFR2, FGFR3, FHAD1, FHOD3, FLACC1, FLT3LG, FNDC11, FOXA1, FOXA3, FOXE1, FOXI2, FOXJ1, FOXM1, FOXN4, FOXP2, FOXP4, FOXQ1, FRMPD1, FRMPD2, FSIP1, FUT2, FUT3, FUT6, FUZ, FYB2, FZD3, GABRB3, GAD1, GALNS, GALNT3, GALR2, GARIN1A, GAS2L2, GBP6, GBP7, GC, GCGR, GCNT2, GDF9, GDPD1, GDPGP1, GGT6, GHRL, GIPR, GJB4, GJB5, GJB7, GLB1L2, GLRA2, GLT1D1, GLTPD2, GNRH2, GOLGA6L10, GOLGA6L9, GPA33, GPBAR1, GPD1, GPLD1, GPR160, GPR162, GPR179, GPR37L1, GPR87, GPRC5C, GPT, GPT2, GRB14, GRHL1, GRHL2, GRID2, GRIN1, GRIN3B, GRM5, GRM6, GRP, GSTA1, GSTA2, GSTA3, GSTO2, GYS2, H1-7, H2AC21, H2BC15, H2BC21, H2BC26, H3C14, H3C15, H4C14, HAP1, HCAR2, HCAR3, HCN4, HDHD3, HEPACAM2, HEY2, HGD, HGFAC, HHATL, HHIP, HHLA2, HKDC1, HMGN5, HNF4G, HOATZ, HOMER2, HOOK2, HPX, HS3ST6, HSD11B1L, HSD17B13, HSD17B3, HYDIN, HYPK, ICA1L, IDUA, IFNLR1, IFT140, IFT172, IFT38, IFT46, IFT54, IFT56, IFT80, IFT81, IFT88, IL17RB, IL1A, IL5RA, ILDR1, INCA1, INPP5E, INPP5J, INSL5, INTU, IQCC, IQCE, IQCH, IRX2, IRX3, IRX5, ITIH2, ITIH4, IZUMO4, JAKMIP2, KATNIP, KCNA1, KCNC3, KCNH3, KCNMB2, KCNRG, KCTD1, KIAA0319, KIAA1958, KIAA2012, KIF19, KIF21A, KIF24, KIF27, KIF3A, KIF6, KIFC2, KIFC3, KISS1, KLC2, KLHDC7A, KLHDC9, KLHL10, KLHL32, KLK12, KLK13, KLK14, KLKB1, KMT5C, KNCN, KRT15, KRT23, KRT4, KRT78, KRTAP13-1, KRTAP5-10, KSR1, KSR2, LAMA5, LARGE2, LCA5L, LCAT, LCN12, LCN2, LDHAL6A, LDLRAD1, LEKR1, LGALS4, LGI3, LGSN, LHB, LHX9, LIAT1, LIME1, LIPE, LIPH, LKAAEAR1, LLGL2, LMNTD1, LMNTD2, LMOD2, LMTK1, LPAR3, LRATD1, LRGUK, LRP2BP, LRRC10B, LRRC18, LRRC19, LRRC2, LRRC23, LRRC27, LRRC34, LRRC36, LRRC43, LRRC45, LRRC46, LRRC56, LRRC63, LRRC71, LRRC73, LRRC74B, LRRC75A, LRRC8E, LRRC9, LRRIQ1, LRRIQ4, LRTOMT, LRWD1, LY6G5C, LYPD6B, MACC1, MAGIX, MAK, MAP1LC3C, MAP3K19, MAP6, MAP7, MAP7D2, MAP9, MAPK10, MAPK15, MAPRE3, MARVELD3, MAT1A, MB, MCCC1, MCEMP1, MCIDAS, MCMDC2, MDH1B, MECOM, MEIG1, METTL27, MGAT4D, MINDY4, MINK1, MIPOL1, MKRN2OS, MKS1, MLPH, MLXIPL, MMAB, MMACHC, MME, MMP10, MNS1, MOBP, MOK, MORN1, MORN2, MORN3, MORN5, MRAP2, MROH6, MROH9, MS4A8, MSH5, MSMB, MT-ATP6, MT-ATP8, MT-CO1, MT-CO2, MT-CO3, MT-CYB, MT-ND1, MT-ND2, MT-ND3, MT-ND4, MT-ND4L, MT-ND5, MT-ND6, MTFR2, MTMR11, MTSS2, MTUS2, MUC13, MUC4, MUC5AC, MUC5B, MVD, MVK, MYB, MYCBPAP, MYCN, MYEF2, MYLK3, MYO10, MYO15A, MYO1A, MYO5C, MYO6, MZF1, NAT1, NAT14, NBEA, NDST2, NECAB1, NECAB3, NECTIN4, NEIL1, NEK10, NEK11, NEK5, NEK8, NEURL3, NHLH1, NHLRC4, NKX2-8, NME5, NME9, NOTUM, NPC1L1, NPEPL1, NPHP1, NPIPB6, NPIPB7, NPM2, NR1I2, NR2F6, NR6A1, NSUN7, NTN5, NUDT12, NUDT8, NUPR2, NWD1, NXF2, NXF2B, OASL, ODAD1, ODAD2, ODAD3, ODAD4, ODAM, OLAH, OLFM2, OMG, ONECUT2, OPRL1, OR13A1, OSBPL6, OSCP1, OTX1, OVCH1, OVOL2, PABPC1L, PACRG, PAIP2B, PAK6, PALM3, PANX2, PAQR6, PASK, PAX1, PAX9, PCARE, PCDH11Y, PCDH15, PCDHB1, PCLO, PCSK4, PCSK9, PCYT2, PDE4C, PDE6B, PEAK3, PECR, PGBDF, PGGHG, PHEX, PHKG1, PHYHD1, PIDD1, PIERCE1, PIERCE2, PIGQ, PIGR, PIH1D2, PIK3R2, PIP, PIP5KL1, PITPNM3, PITX1, PKIA, PLA2G3, PLA2G6, PLAAT2, PLAC8, PLCH1, PLEKHB1, PLEKHG4B, PLEKHG6, PLEKHG7, PLEKHS1, PLG, PLIN1, PLIN4, PLIN5, PLPP2, PLPPR3, PLXNB1, PNLDC1, PNPLA6, PNPLA7, PNPO, POF1B, POLD1, PON1, POPDC3, POU2AF2, POU2AF3, PPARD, PPFIA3, PPIL6, PPOX, PPP1R13B, PPP1R14C, PPP1R16A, PPP1R36, PPP1R3C, PPP1R42, PRAM1, PRICKLE4, PRMT8, PROCA1, PRODH, PROM1, PROM2, PROSER3, PRPF40B, PRR15, PRR18, PRR22, PRR36, PRR7, PRRT2, PRRT3, PRRT4, PRSS12, PRSS22, PRSS50, PRSS54, PRTG, PSCA, PSMC3IP, PTCH2, PTK6, PTPRT, PXMP4, PYROXD2, PZP, RAB17, RAB36, RAB3IP, RAB40C, RABL2A, RABL2B, RAC3, RAD51, RAD54L, RAD9A, RADX, RAPGEFL1, RAPSN, RASAL1, RASSF10, RASSF7, RASSF9, RBBP8NL, RBP2, RECQL4, REN, REP15, RETN, RGL3, RGS12, RGS22, RHBDL1, RHBG, RHOV, RHPN1, RIBC1, RIBC2, RIC3, RIIAD1, RIMS2, RNASE10, RNF183, RNF208, RNF224, RNF32, ROGDI, ROPN1B, ROPN1L, RP1, RPS6KA6, RS1, RSPH1, RSPH10B, RSPH10B2, RSPH14, RSPH4A, RSPH6A, RSPH9, RUNDC3A, RXFP2, RXFP4, S100A1, S100A14, S100P, SAA1, SACK1E, SACK1F, SAMD15, SAMD5, SANBR, SARS2, SATB1, SATL1, SAXO2, SAXO4, SAXO5, SAXO6, SCGB1A1, SCGB3A2, SCGN, SCN11A, SCN9A, SCUBE3, SCX, SDR42E2, SEC14L3, SEC14L4, SEC14L5, SELENBP1, SEMA3E, SENP3, SERPINA6, SERPINB13, SERPINB3, SERPINB5, SERPINI2, SFTPC, SGCG, SGSM2, SH2D3A, SH3GL3, SH3RF2, SHH, SHISA2, SIAH3, SIGIRR, SIGLEC12, SIX1, SIX4, SLC11A1, SLC12A9, SLC13A4, SLC16A11, SLC22A4, SLC23A1, SLC25A10, SLC25A16, SLC26A4, SLC26A5, SLC26A6, SLC26A8, SLC27A2, SLC27A6, SLC28A2, SLC29A2, SLC29A4, SLC2A11, SLC34A3, SLC35G5, SLC37A1, SLC38A3, SLC3A1, SLC44A4, SLC4A11, SLC4A8, SLC51B, SLC52A1, SLC5A2, SLC5A7, SLC68A1, SLC6A13, SLC6A16, SLC6A20, SLC6A3, SLC6A9, SLC8A2, SLC9A5, SLC9C1, SLC9C2, SLFN13, SLIT1, SLITRK6, SMAGP, SMIM22, SMIM5, SNAPC4, SNTN, SORCS2, SOWAHA, SOX12, SOX2, SOX9, SP5, SPA17, SPACA4, SPACA9, SPAG1, SPAG16, SPAG17, SPAG6, SPAG8, SPATA17, SPATA18, SPATA21, SPATA4, SPATA6L, SPC25, SPDEF, SPDYE2B, SPEF1, SPEF2, SPHKAP, SPIRE2, SPMAP1, SPMIP6, SPNS1, SPOCD1, SPOCK3, SPPL2B, SPSB2, SPTBN5, SPX, SRCIN1, SRD5A2, SREBF1, SRGAP3, SRRM4, SSC4D, ST6GALNAC1, ST6GALNAC2, STAC, STAR, STARD10, STIL, STIMATE-MUSTN1, STK11IP, STK33, STK36, STMND1, STOML3, STOX1, STOX2, STPG1, STRBP, STX19, SULT1A3, SUSD4, SVIL, SVOPL, SYDE2, SYNDIG1L, SYNE4, SYNGAP1, SYT17, SYT5, SYT8, SYTL1, TAS1R1, TAT, TBX6, TCEA3, TCF24, TCN1, TCP11, TCTN2, TDRP, TEDC2, TEDDM1, TEKT1, TEKT2, TEKT4, TENM2, TEX26, TEX9, TFAP2E, TFF3, TGFBR3L, TGM3, TIGD4, TIPE1, TJP3, TLCD1, TLCD2, TLCD3B, TLCD4, TLE6, TM7SF2, TMC2, TMC4, TMC5, TMCO2, TMCO5A, TMEM120B, TMEM184A, TMEM190, TMEM212, TMEM231, TMEM232, TMEM45B, TMEM67, TMEM74B, TMEM94, TMPRSS11D, TMPRSS4, TMPRSS7, TMPRSS9, TNIK, TNNI2, TNNI3, TNNT2, TNNT3, TOGARAM2, TOM1L1, TONSL, TOX3, TP53AIP1, TP73, TPH2, TPPP3, TRAPPC5, TRHDE, TRIM17, TRIM2, TRIM45, TRIM73, TRIM74, TRIP13, TRPM5, TRPV1, TRPV4, TSEN2, TSGA10, TSNAXIP1, TSPAN1, TSPAN16, TSPAN19, TSPOAP1, TST, TTC16, TTC21A, TTC21B, TTC23L, TTC29, TTC34, TTC39A, TTC6, TTLL10, TTLL6, TTLL7, TTLL9, TTN, TTYH1, TUBA4B, TUBB8, TULP2, TYMS, UBE3D, UBXN10, UBXN11, UCN2, UGT1A1, UNC13D, UPP2, UROC1, USP43, USP6, VILL, VSTM2L, VTCN1, VWA3A, VWA3B, VWA5B2, VWA7, WASHC1, WBP1, WDR31, WDR38, WDR49, WDR54, WDR90, WDR93, WDR97, WFDC10A, WFDC6, WFIKKN1, WIF1, WNK2, WNT7B, WRAP53, XAGE2, XK, YJEFN3, ZAN, ZBBX, ZBTB18, ZC2HC1A, ZCWPW1, ZDHHC1, ZDHHC11, ZDHHC11B, ZFHX2, ZFP3, ZMAT1, ZMYND10, ZMYND12, ZNF107, ZNF114, ZNF19, ZNF20, ZNF214, ZNF273, ZNF296, ZNF365, ZNF429, ZNF440, ZNF444, ZNF454, ZNF473, ZNF474, ZNF490, ZNF497, ZNF534, ZNF552, ZNF607, ZNF69, ZNF713, ZNF750, ZSCAN1, ZSCAN31, ZSCAN4, ZYG11A
